Gene lists read by software from the paper's tables and supplementary files (Rummagene). Names were converted to human gene symbols, whatever the organism studied; row order is not kept.

Genes (2321): A1CF, A2M, AAR2, AARS1, ABCC10, ABCC5, ABCF1, ABCF3, ABHD10, ABHD14A, ABHD14B, ABHD16A, ABHD17A, ABHD4, ABI2, ABI3, ABL1, ABLIM1, ACAA1, ACAD9, ACADVL, ACAN, ACAT1, ACLY, ACO1, ACO2, ACOT13, ACP1, ACP2, ACP6, ACTA2, ACTB, ACTC1, ACTG1, ACTMAP, ACTN1, ACTN4, ACTR10, ACTR1A, ACTR1B, ACTR2, ACTR3, ACTRT3, ACVR2B, ADAMTS12, ADAP1, ADAR, ADD1, ADD3, ADH5, ADI1, ADIPOR1, ADIPOR2, ADM, ADNP, ADPGK, ADPRS, ADRM1, ADSL, ADTRP, AFF1, AFG3L2, AFTPH, AGPAT1, AHCY, AHCYL1, AHSA1, AIMP2, AIP, AK2, AKAP11, AKR1A1, AKR1B1, AKR1C1, AKR7A2, ALDH2, ALDH9A1, ALDOA, ALDOC, ALG1, ALG5, ALG6, ALG8, ALKBH7, ALMS1, ALOX5AP, ALOXE3, ALS2CL, AMPD2, AMT, AMZ2, ANAPC11, ANAPC13, ANAPC15, ANAPC5, ANKRD10, ANKRD13A, ANP32B, ANXA11, ANXA2, ANXA5, ANXA6, ANXA7, ANXA8L1, AP2A2, AP2B1, AP2M1, AP2S1, AP3M1, AP3S1, AP3S2, APBB3, APEX1, APH1A, APLP2, APOD, APRT, AQP1, ARAF, ARAP1, ARCN1, ARF1, ARF3, ARF4, ARF5, ARF6, ARFGAP1, ARFGAP2, ARFIP2, ARHGAP1, ARHGDIA, ARHGEF1, ARHGEF15, ARHGEF2, ARHGEF7, ARID1A, ARID5B, ARL2, ARL2BP, ARL5A, ARL6IP1, ARL6IP4, ARL6IP5, ARL8B, ARMC10, ARMC9, ARMCX6, ARPC1A, ARPC1B, ARPC2, ARPC3, ARPC5, ARPC5L, ARPP19, ASAH1, ASH1L, ASH2L, ASS1, ASXL1, ASXL2, ATAT1, ATF3, ATF4, ATG13, ATIC, ATL2, ATP13A1, ATP1A1, ATP1B3, ATP2A2, ATP2B4, ATP5F1A, ATP5F1B, ATP5F1C, ATP5F1D, ATP5F1E, ATP5IF1, ATP5MC1, ATP5MC2, ATP5MC3, ATP5ME, ATP5MF, ATP5MG, ATP5MJ, ATP5MK, ATP5PB, ATP5PD, ATP5PF, ATP5PO, ATP6AP1, ATP6AP2, ATP6V0A1, ATP6V0B, ATP6V0C, ATP6V0D1, ATP6V0E1, ATP6V1A, ATP6V1B2, ATP6V1D, ATP6V1F, ATP6V1G1, ATP8B2, ATPAF1, ATRAID, ATXN10, AURKAIP1, AVPI1, AZIN1, B2M, B4GALT3, B4GALT5, BAG1, BAG5, BAG6, BANF1, BASP1, BBLN, BBOF1, BCAP31, BCL6, BCORL1, BCS1L, BECN1, BEND3, BEX3, BIRC2, BLCAP, BLOC1S1, BLTP2, BNIP3L, BOC, BPIFA1, BRD2, BRD3, BRI3, BRK1, BRMS1, BSG, BTF3, BTG1, BTG2, BTG3, BTN2A1, BTNL3, BUB3, BUD23, BZW1, BZW2, C11orf58, C14orf119, C18orf21, C19orf53, C1S, C1orf198, C4A, C4B, C5orf15, C6orf47, C6orf62, CA7, CAB39, CABIN1, CACFD1, CALCOCO1, CALCOCO2, CALM1, CALM2, CALM3, CALR, CAMKK1, CAMLG, CAMTA1, CAMTA2, CANX, CAP1, CAPG, CAPN2, CAPNS1, CAPRIN1, CAPZA1, CAPZB, CARS1, CASC3, CASP9, CAT, CAVIN3, CBFB, CBX3, CBX6, CCDC28A, CCDC86, CCDC9, CCDC92, CCM2, CCN1, CCNB1IP1, CCNC, CCND3, CCNDBP1, CCNG1, CCNH, CCNI, CCNL1, CCNP, CCT2, CCT3, CCT4, CCT5, CCT7, CCT8, CD164, CD1A, CD248, CD34, CD3E, CD46, CD47, CD48, CD53, CD59, CD63, CD74, CD81, CD8A, CD9, CD93, CD99, CD99L2, CDC123, CDC16, CDC25B, CDC42, CDC42SE1, CDC5L, CDCA4, CDCA7L, CDH1, CDIPT, CDK16, CDK2AP1, CDK4, CDK5RAP3, CDKN1A, CDKN1B, CEACAM3, CEACAM5, CEBPB, CEBPD, CELF1, CERK, CERS2, CES2, CFL1, CFLAR, CGGBP1, CGNL1, CHCHD2, CHD4, CHFR, CHLSN, CHMP1B, CHMP2A, CHPT1, CHST10, CHST4, CHST6, CIAO2A, CIAO2B, CIB1, CIB4, CIC, CIDEC, CILP, CIRBP, CISH, CKAP4, CKAP5, CLASRP, CLIC1, CLINT1, CLK3, CLN3, CLNS1A, CLP1, CLSTN1, CLTA, CLTC, CLU, CMPK1, CMTM6, CNBP, CNDP2, CNIH1, CNN2, CNNM2, CNNM3, CNOT1, CNOT10, CNOT7, CNP, CNR2, CNTNAP1, COA3, COA8, COASY, COG1, COG2, COL1A2, COL3A1, COLGALT1, COMMD3, COMT, COPB1, COPB2, COPG1, COPS4, COPS6, COPS7A, COPS8, COPZ1, COQ10B, COQ5, CORO1C, COX10, COX17, COX4I1, COX5A, COX5B, COX6A1, COX6B1, COX6C, COX7A2, COX7A2L, COX7B, COX7C, COX8A, COXFA4, CPSF4, CRADD, CREB3L2, CREG1, CRELD2, CRISPLD2, CRLF3, CRTC3, CRYAB, CRYL1, CS, CSDE1, CSK, CSNK1A1, CSNK1D, CSNK1G2, CSNK2B, CSRNP1, CSRP1, CST3, CSTB, CSTF3, CTBP1, CTBP2, CTCF, CTCFL, CTDNEP1, CTDSP1, CTDSP2, CTDSPL2, CTNNA1, CTNNB1, CTSA, CTSB, CTSH, CTSK, CTSO, CUEDC2, CUTA, CWC25, CXCL10, CXCL12, CXCL9, CXCR4, CXXC1, CYB561D2, CYB5A, CYB5R1, CYB5R3, CYBA, CYC1, CYCS, CYFIP1, CYREN, CYSTM1, DAD1, DALRD3, DARS1, DAZAP2, DBI, DBNDD2, DBNL, DBT, DCAF11, DCN, DCTD, DCTN2, DCTN3, DCTN6, DDB1, DDIT3, DDIT4, DDOST, DDR1, DDRGK1, DDX1, DDX10, DDX11, DDX17, DDX21, DDX24, DDX27, DDX39A, DDX41, DDX42, DDX47, DDX5, DDX56, DDX59, DENND10, DENND2B, DENND5A, DENR, DFFA, DGCR6, DGKA, DHCR24, DHRS1, DHRS7, DHX15, DHX16, DHX30, DHX32, DIABLO, DIAPH1, DMBT1, DNAAF5, DNAH10, DNAJA1, DNAJA3, DNAJA4, DNAJB1, DNAJC30, DNAJC8, DNASE2, DNPEP, DNPH1, DOCK1, DOLPP1, DPH5, DPM1, DPY30, DPYSL2, DRAM1, DRG1, DSTN, DTX4, DUS1L, DUSP1, DUSP11, DUT, DYNC1I2, DYNLL1, DYNLRB1, DYNLT1, DYNLT3, E2F4, EBPL, ECH1, ECHDC2, ECHS1, EDAR, EDEM1, EDF1, EEF1A1, EEF1D, EEF1G, EEF2, EEIG1, EFCAB14, EFHD2, EGLN2, EGR1, EIF1, EIF1B, EIF2A, EIF2AK1, EIF2B1, EIF2B2, EIF2B3, EIF2B4, EIF2B5, EIF2S2, EIF3B, EIF3C, EIF3D, EIF3E, EIF3F, EIF3G, EIF3H, EIF3I, EIF3K, EIF3L, EIF3M, EIF4A1, EIF4A2, EIF4A3, EIF4B, EIF4G1, EIF4G2, EIF4H, EIF5, EIF5A, EIF6, ELAVL1, ELMOD3, ELOA, ELOB, ELOF1, ELOVL5, EMC3, EMC7, EMP2, EMP3, ENO1, ENSA, ENTREP1, EOLA1, EOLA2, EPAS1, EPHX1, EPOR, EPSTI1, ERAL1, ERC1, ERGIC3, ERH, ERLEC1, ERP29, ERP44, ESD, ETF1, ETHE1, EVL, EWSR1, EXOC1, EXT2, F11R, F13A1, FAM107B, FAM117A, FAM120A, FAM156A, FAM162A, FAM171A1, FAM193A, FAM234A, FAM234B, FAM32A, FAM50A, FAM53B, FAM53C, FAM8A1, FANCC, FAU, FBXL12, FBXL3, FBXO21, FBXO25, FBXO34, FBXO7, FBXO9, FBXW4, FCAMR, FCER1G, FCRLA, FDFT1, FDPS, FEZ2, FGF4, FGFR1, FHIP1B, FHIP2B, FHL1, FIBP, FICD, FIG4, FIS1, FKBP1A, FKBP9, FLNA, FLOT1, FLOT2, FMO2, FMO4, FMOD, FN1, FN3KRP, FNBP4, FNTA, FOS, FOXJ2, FOXN3, FOXO3, FOXP1, FSCN3, FSTL1, FTH1, FTL, FTO, FTSJ1, FUNDC2, FUS, FUT6, FXYD3, FXYD5, FYTTD1, FZD4, GAA, GABARAP, GABARAPL2, GABRR2, GAK, GALNT1, GANAB, GAPDH, GARNL3, GAS6, GATAD2B, GATD3, GBF1, GCC1, GDI1, GDI2, GET3, GFM2, GFOD1, GGA1, GGNBP2, GGT1, GGTLC1, GHITM, GID8, GIMAP5, GLA, GLG1, GLI3, GLO1, GLRX3, GLUD1, GLUL, GMEB2, GNAI2, GNAS, GNB1, GNB2, GNG3, GNG5, GNL3, GNPAT, GOLGA7, GOLPH3, GORASP2, GOT2, GPI, GPR108, GPRC5D, GPX1, GPX3, GPX4, GRB2, GRHPR, GRINA, GRIP2, GRK2, GRM4, GRN, GRPR, GSDMC, GSE1, GSK3A, GSN, GSPT1, GSTA4, GSTK1, GSTM1, GSTM2, GSTM5, GSTO1, GSTP1, GTF2A2, GTF2I, GTF2IRD1, GTF3C2, GTF3C4, GTPBP3, GTSF1L, GUCY1A1, GUK1, GUSB, GYG1, GYPC, H1-10, H2AC25, H2AZ1, H2AZ2, H2BC21, H2BC5, H3-3A, H3-3B, H4C3, HADH, HADHA, HADHB, HAUS2, HAUS4, HAX1, HBA1, HBA2, HBB, HDAC3, HDGF, HDHD2, HDHD5, HEATR1, HEBP1, HEBP2, HECA, HECW1, HELQ, HELZ, HERPUD1, HEXA, HEXB, HGH1, HGS, HIF1A, HIGD1A, HIGD2A, HILPDA, HINT1, HINT2, HK1, HLA-A, HLA-B, HLA-C, HLA-DMA, HLA-DMB, HLA-DPA1, HLA-DRB3, HLA-E, HLA-F, HLA-G, HM13, HMBS, HMCES, HMGB1, HMGCL, HMGN1, HMGN2, HMGN3, HMOX1, HNRNPA0, HNRNPA1, HNRNPA2B1, HNRNPAB, HNRNPD, HNRNPDL, HNRNPH1, HNRNPK, HNRNPM, HNRNPR, HNRNPU, HNRNPUL1, HPCAL1, HPRT1, HS1BP3, HS3ST2, HSBP1, HSD17B10, HSD17B12, HSD17B4, HSD17B7, HSD17B8, HSP90AA1, HSP90AB1, HSP90B1, HSPA1A, HSPA1B, HSPA5, HSPA8, HSPA9, HSPB1, HSPB6, HSPD1, HSPE1, HTR3D, HTRA1, HUWE1, HVCN1, HYAL2, HYI, HYOU1, IARS1, IARS2, ICAM1, ICAM2, ID1, ID2, IDE, IDH1, IDH3B, IDI1, IER2, IER3, IER3IP1, IFI30, IFITM1, IFITM2, IFITM3, IFNA17, IFNGR1, IFNGR2, IFRD2, IFT46, IFT52, IGBP1, IGFBP3, IGFBP4, IGFBP6, IGFBP7, IGHMBP2, IKBKG, IL17F, IL17RA, IL2RB, IL2RG, ILF2, ILF3, ILK, IMMT, IMP4, IMPDH1, IMPDH2, INO80, INPP1, INTS10, INTS11, IPO13, IRAK1, IRF1, IRF3, IRF6, IRS2, ISCU, ISLR2, ITGA10, ITGB1, ITGB2, ITM2B, ITPK1, ITPKC, JAGN1, JAK1, JARID2, JTB, JUN, JUNB, KARS1, KAT2A, KAT6A, KATNIP, KCMF1, KCNK17, KCNK4, KCNMB1, KCNMB4, KCNS1, KCTD10, KCTD20, KDELR2, KDM3B, KDM5C, KGD4, KHDC4, KHDRBS1, KHNYN, KIAA0232, KIAA0930, KIAA1191, KLF2, KLF7, KLHDC2, KLHDC3, KLRG1, KMT2E, KMT5B, KPNA6, KPNB1, KRT10, KRTAP1-5, KRTAP4-5, KXD1, KYAT1, LAMB2, LAMC1, LAMP1, LAMTOR1, LAMTOR5, LANCL1, LAP3, LAPTM4A, LAPTM4B, LAPTM5, LARP1, LARS1, LASP1, LBH, LCE3D, LDHA, LDHB, LDOC1, LEPROTL1, LETMD1, LGALS1, LGALS3, LGALS3BP, LGTN, LHFPL2, LHX3, LIMA1, LIMD1, LINGO1, LIPA, LITAF, LMBRD1, LMCD1, LMNA, LMO2, LNX1, LRP10, LRPAP1, LRPPRC, LRRC47, LRRC59, LRRFIP1, LSM10, LSM14A, LSM3, LSM4, LSM6, LTA4H, LTAP1, LTBP2, LUC7L3, LY86, LYPLA2, LZTR1, MACF1, MACROH2A1, MAD2L2, MADD, MAEA, MAGED1, MAGED2, MAK16, MAL, MAML1, MAML2, MAN2C1, MANEAL, MANF, MAP1LC3B, MAP2K1, MAP2K3, MAP3K11, MAP7D1, MAPKAPK2, MAPKAPK3, MAPRE1, MARCKSL1, MAT2A, MAT2B, MATR3, MAX, MCAM, MCCC2, MCL1, MCM3, MCRIP2, MDH1, MDH2, MEAF6, MED13, MEDAG, MEN1, MEST, METAP1, METTL17, METTL9, MFAP1, MFN2, MFRP, MGAT1, MGLL, MGRN1, MGST1, MGST3, MICU1, MID1IP1, MID2, MIEN1, MIF, MINDY1, MKNK1, MKNK2, MKRN1, MLEC, MLF2, MLH1, MLPH, MLX, MMADHC, MMP2, MMP9, MMS19, MORF4L1, MORF4L2, MPC1, MPC2, MPHOSPH6, MPP3, MPRIP, MPST, MRFAP1, MRO, MRPL15, MRPL16, MRPL18, MRPL23, MRPL3, MRPL33, MRPL34, MRPL37, MRPL45, MRPL49, MRPL53, MRPS22, MRPS25, MRPS27, MRPS35, MRPS5, MRPS7, MSN, MT1B, MT1E, MT1F, MT1G, MT1H, MT1HL1, MT1X, MT2A, MTCH1, MTCH2, MTDH, MTHFD1, MTMR14, MTREX, MUS81, MX1, MX2, MXI1, MXRA7, MXRA8, MYD88, MYDGF, MYH9, MYO1C, MYO5C, MYOD1, MZT2A, MZT2B, N4BP1, NACA, NAGK, NAP1L1, NAP1L4, NARS1, NAT10, NAV1, NBL1, NCK2, NCKAP1, NCOA1, NCOA4, NCOA6, NCSTN, NDEL1, NDFIP1, NDN, NDRG1, NDUFA1, NDUFA10, NDUFA11, NDUFA12, NDUFA13, NDUFA2, NDUFA3, NDUFA6, NDUFA8, NDUFA9, NDUFAB1, NDUFAF3, NDUFB1, NDUFB10, NDUFB11, NDUFB2, NDUFB3, NDUFB4, NDUFB5, NDUFB6, NDUFB8, NDUFB9, NDUFC1, NDUFC2, NDUFS2, NDUFS3, NDUFS4, NDUFS5, NDUFS6, NDUFS7, NDUFS8, NDUFV1, NDUFV2, NECAP2, NECTIN2, NEDD8, NEK11, NEK6, NELFCD, NENF, NFE2L1, NFE2L2, NFIL3, NFKB1, NFKBIA, NGRN, NHERF1, NHP2, NHS, NICN1, NIPAL2, NIPSNAP1, NISCH, NIT1, NME4, NOA1, NOB1, NOCT, NOL11, NOL7, NOL9, NOLC1, NOMO1, NONO, NOP10, NOP53, NOP56, NOSIP, NOTCH2, NPC2, NPEPPS, NPLOC4, NPM1, NPTN, NR3C1, NRAS, NRDC, NRM, NSA2, NSMCE2, NT5C1A, NUAK2, NUCB1, NUCKS1, NUCLEOLIN, NUDC, NUDCD3, NUDT16L1, NUDT3, NUP107, NUP214, NUP85, NUPR1, NUTF2, NUTM1, NXF1, NXT1, OASL, OAZ1, OAZ2, OCIAD1, ODC1, OFD1, OGT, OLA1, OPHN1, OR10K2, OR10W1, OR1C1, ORAI3, ORMDL2, OS9, OSER1, OTUB1, OTX2, OXA1L, OXSR1, P3H1, P4HA1, P4HB, P4HTM, PA2G4, PABPC1, PABPC3, PABPC4, PABPN1, PACSIN2, PAPSS1, PARK7, PARL, PARM1, PARN, PARP1, PARP10, PARP12, PARP2, PARP4, PARP6, PCBP1, PCBP2, PCED1A, PCGF2, PCNP, PDCD10, PDCD11, PDCD6IP, PDE4C, PDHA1, PDIA3, PDIA4, PDIA5, PDIA6, PDLIM1, PDXDC1, PEA15, PEBP1, PEF1, PEPD, PEX16, PFDN1, PFDN2, PFDN5, PFKL, PFKM, PFKP, PFN1, PFN2, PGAP3, PGF, PGK1, PGLS, PGLYRP4, PGM1, PGRMC1, PHB2, PHF1, PHF10, PHF23, PHF5A, PHLDA3, PHPT1, PHYKPL, PI4KB, PIGG, PIGP, PIGR, PIGT, PIGY, PIH1D1, PIK3C2A, PIK3IP1, PIK3R5, PIM1, PINK1, PIP4P1, PITPNB, PITPNC1, PJA1, PKIG, PKM, PKMYT1, PLA2G6, PLCD1, PLCD4, PLCG2, PLEKHJ1, PLEKHO2, PLIN2, PLIN3, PLOD3, PLPP1, PLPP3, PLPP5, PLS3, PLSCR3, PMVK, PNISR, PNKD, PNN, PNO1, PNPLA2, PNRC1, PNRC2, POLDIP2, POLDIP3, POLR1B, POLR1D, POLR2B, POLR2C, POLR2E, POLR2G, POLR2H, POLR2I, POLR2J, POLR2L, POLR3GL, POLR3H, POMP, POP4, POP5, PPA1, PPDPF, PPHLN1, PPIA, PPIB, PPME1, PPP1CC, PPP1R11, PPP1R13L, PPP1R18, PPP2CA, PPP2CB, PPP2R1A, PPP2R2A, PPP2R5D, PPP4R1, PPP6C, PPP6R1, PPP6R3, PPT1, PPT2, PRCP, PRDX1, PRDX3, PRDX4, PRDX5, PRDX6, PREB, PRICKLE4, PRKAG1, PRKAR1A, PRKAR2A, PRKCQ, PRKCSH, PRMT1, PRNP, PROKR2, PRPF38A, PRPF8, PRPH2, PRPS1, PRPSAP1, PRR11, PRR13, PRXL2A, PSAP, PSG4, PSMA1, PSMA2, PSMA4, PSMA5, PSMA6, PSMA7, PSMB1, PSMB2, PSMB3, PSMB4, PSMB5, PSMB6, PSMB7, PSMB9, PSMC1, PSMC2, PSMC5, PSMD1, PSMD14, PSMD2, PSMD4, PSMD6, PSMD7, PSMD8, PSME1, PSME2, PSMG2, PTBP1, PTCRA, PTDSS1, PTGDS, PTGES3, PTGFRN, PTMA, PTP4A2, PTPN1, PTPN18, PTPN7, PTPN9, PTPRK, PTPRO, PTTG1, PTTG1IP, PUF60, PUM1, PUM2, PXMP4, PYCR2, PZP, QNG1, QRICH1, R3HDM2, R3HDM4, RAB10, RAB11A, RAB11FIP5, RAB13, RAB1A, RAB1B, RAB20, RAB2B, RAB32, RAB3IL1, RAB5A, RAB5B, RAB5C, RAB5IF, RAB6C, RAB7A, RAB8A, RABAC1, RABEP2, RABEPK, RABGGTB, RAC1, RACK1, RAD21, RAD23A, RAD9A, RAF1, RALB, RALGDS, RAMP3, RAN, RAP1A, RASA1, RASGRP4, RBBP4, RBBP7, RBCK1, RBM15B, RBM17, RBM23, RBM39, RBM4B, RBM5, RBMX, RBP7, RBPJ, RBX1, RCC1L, RCN1, REEP4, REEP5, RELA, REPIN1, REPS1, RER1, RETREG2, RETREG3, REXO2, RFTN1, RGL1, RGL2, RGS19, RHEB, RHOA, RHOB, RHOC, RHOG, RHOQ, RILP, RING1, RIOX1, RIPOR1, RMC1, RMDN3, RNASEH2A, RNASET2, RNF10, RNF11, RNF114, RNF122, RNF123, RNF13, RNF135, RNF20, RNF34, RNF4, RNF44, RNH1, RNPEP, RNPS1, RPA1, RPA2, RPAIN, RPF1, RPL10, RPL10A, RPL11, RPL12, RPL13, RPL13A, RPL14, RPL15, RPL18, RPL18A, RPL19, RPL21, RPL22, RPL23, RPL24, RPL27, RPL28, RPL29, RPL3, RPL30, RPL31, RPL32, RPL34, RPL35, RPL35A, RPL36, RPL36A, RPL37, RPL37A, RPL38, RPL39, RPL4, RPL41, RPL5, RPL6, RPL7A, RPL7L1, RPL8, RPL9, RPLP0, RPLP1, RPLP2, RPN1, RPN2, RPP30, RPS10, RPS11, RPS12, RPS13, RPS15, RPS15A, RPS16, RPS17, RPS19, RPS2, RPS20, RPS21, RPS23, RPS24, RPS27, RPS27A, RPS27L, RPS28, RPS29, RPS3, RPS3A, RPS4X, RPS4Y1, RPS5, RPS6, RPS6KA4, RPS7, RPS8, RPS9, RPSA, RRAGC, RRM1, RSAD1, RSRC2, RTCB, RTF2, RTL6, RTL8C, RTL9, RTN3, RTN4, RTRAF, RUFY1, RUSC1, RWDD1, RXRA, RYBP, S100A10, S100A13, S100A6, S100A8, SACK1A, SAE1, SAP130, SAP18, SARAF, SARNP, SART1, SASH3, SAT1, SCAF11, SCAMP2, SCAMP3, SCAMP5, SCAND1, SCAP, SCMH1, SCN10A, SCP2, SDAD1, SDC4, SDCBP, SDF2, SDF2L1, SDF4, SDHA, SDHAF2, SDHC, SDHD, SDR39U1, SEC11A, SEC11C, SEC13, SEC16A, SEC24C, SEC31A, SEC61A1, SEC61B, SEC61G, SEC62, SELENOF, SELENOS, SELENOT, SELENOW, SELP, SEMA4A, SENP2, SEPHS2, SEPTIN7, SEPTIN9, SERBP1, SERF2, SERINC1, SERINC3, SERP1, SERPINA3, SERPINE2, SERPINF1, SERPING1, SERTAD1, SESN1, SET, SETD3, SETD5, SETD7, SEZ6, SF1, SF3A1, SF3B1, SF3B4, SF3B5, SF3B6, SFPQ, SFSWAP, SFT2D3, SGK1, SH2B3, SH3BP5, SH3GLB1, SH3KBP1, SHC1, SHLD2, SIAH1, SIDT2, SINHCAF, SIRT2, SIRT3, SIRT6, SKAP1, SKIC2, SKP1, SLA2, SLAMF6, SLC11A1, SLC12A7, SLC12A9, SLC17A5, SLC22A10, SLC22A23, SLC23A1, SLC25A2, SLC25A20, SLC25A3, SLC25A36, SLC25A38, SLC25A39, SLC25A5, SLC25A53, SLC25A6, SLC2A1, SLC2A9, SLC35D4, SLC35E1, SLC35E2B, SLC35F2, SLC35G5, SLC38A2, SLC40A1, SLC41A3, SLC43A3, SLC44A2, SLC60A2, SLC6A13, SLC71A2, SLCO2A1, SLIRP, SLMAP, SLPI, SMIM7, SMPD4, SND1, SNF8, SNRNP70, SNRPA, SNRPB, SNRPB2, SNRPC, SNRPD2, SNRPE, SNRPF, SNRPG, SNTA1, SNU13, SNW1, SNX15, SNX22, SNX27, SNX3, SNX9, SOD1, SON, SORL1, SPAG7, SPARC, SPARCL1, SPATA20, SPCS1, SPEN, SPG21, SPOCK2, SPON2, SPOP, SPPL2A, SPRING1, SPRR1A, SPRY1, SPTBN1, SPX, SQSTM1, SRGN, SRI, SRM, SRP14, SRP19, SRP68, SRP9, SRPK1, SRPRA, SRPRB, SRPX, SRRM1, SRRM2, SRRT, SRSF1, SRSF2, SRSF3, SRSF4, SRSF5, SRSF6, SRSF7, SRSF8, SRSF9, SS18L2, SSNA1, SSR2, SSR4, SSU72, ST13, ST3GAL5, STAB1, STAC, STARD7, STARD8, STAT1, STAT3, STAT4, STAT5B, STAT6, STAU1, STK24, STK40, STOM, STRADB, STRAP, STUB1, STX10, STX16, STX18, STX8, SUB1, SUCLG1, SUGT1, SULT1A1, SULT1A2, SULT1C4, SUMO2, SUMO3, SUMO4, SUN2, SUPT16H, SUPT20H, SUPT4H1, SUPT5H, SUV39H1, SYNGR2, SYPL1, SYT13, SYTL1, TAC3, TACC1, TAF10, TAF6, TAF7, TAGLN, TAGLN2, TALDO1, TAP1, TARBP2, TARDBP, TATDN2, TAX1BP1, TBC1D10B, TBC1D14, TBC1D20, TBC1D22A, TBC1D2B, TBC1D8, TBC1D9B, TBCA, TBCB, TBK1, TBXA2R, TCEA1, TCEAL9, TCF12, TCF20, TCF25, TCF7, TCF7L1, TCP1, TCTA, TCTN2, TCTN3, TECTB, TENT4A, TERF2, TERF2IP, TESK2, TEX10, TEX261, TFG, TFRC, TGFB3, TGFBI, TGFBR2, TGM7, TGOLN2, THAP12, THAP4, TIMM10, TIMM17B, TIMM29, TIMM8B, TIMM9, TIMMDC1, TIMP1, TIMP3, TINAGL1, TIPARP, TJAP1, TJP1, TKT, TLCD5, TLE2, TLK2, TM2D3, TM9SF2, TM9SF3, TMA7, TMBIM1, TMBIM4, TMBIM6, TMED10, TMED2, TMED3, TMED5, TMED9, TMEM109, TMEM123, TMEM126A, TMEM134, TMEM141, TMEM147, TMEM14B, TMEM161A, TMEM176A, TMEM204, TMEM205, TMEM208, TMEM230, TMEM243, TMEM248, TMEM258, TMEM43, TMEM50A, TMEM59, TMEM87A, TMEM98, TMEM9B, TMOD4, TMSB10, TMX1, TMX2, TNFAIP2, TNFAIP3, TNFRSF1A, TNIP1, TNK1, TNPO1, TNPO2, TOMM20, TOMM34, TOMM40, TOMM7, TOMM70, TOR3A, TPI1, TPM1, TPP1, TPR, TPT1, TRA2A, TRA2B, TRAM1, TRAP1, TRAPPC2L, TRAPPC4, TRAPPC8, TRIAP1, TRIM21, TRIM26, TRIM27, TRIM28, TRIM44, TRIM8, TRIOBP, TRIP10, TRIR, TRMT112, TRMT2B, TRMT5, TSC22D1, TSC22D3, TSEN34, TSG101, TSPAN13, TSPAN14, TSPAN3, TSPAN31, TSPAN32, TSPAN7, TSPO, TSPYL1, TSPYL2, TTC19, TTLL12, TUBA1A, TUBA1B, TUBA1C, TUBA4A, TUBB, TUBB4B, TUBB6, TUFM, TXN, TXN2, TXNDC15, TXNDC17, TXNIP, TXNL1, TXNL4A, TXNL4B, TXNRD1, TYMS, TYW1, U2AF1, UBA1, UBA52, UBB, UBC, UBE2A, UBE2C, UBE2D2, UBE2D3, UBE2E1, UBE2G1, UBE2I, UBE2L6, UBE2N, UBE2NL, UBE2Q1, UBE2R2, UBE2Z, UBE4A, UBL5, UCHL1, UCK1, UCP2, UFC1, UFD1, UGCG, UGP2, UIMC1, UQCC2, UQCR10, UQCR11, UQCRB, UQCRC2, UQCRFS1, UQCRQ, URM1, USP11, USP13, USP14, USP25, USP28, USP4, USP7, USP9X, UTP18, UXT, VAMP3, VAMP7, VAPA, VASP, VAT1, VCL, VCP, VDAC1, VDAC2, VDAC3, VEGFA, VIM, VIPAS39, VIRMA, VKORC1, VMA22, VMP1, VOPP1, VPS11, VPS26A, VPS28, VPS35, VPS4A, VPS4B, VPS52, VPS72, VTI1B, WAC, WARS1, WAS, WASHC2C, WBP1L, WBP2, WDFY1, WDFY2, WDR1, WDR12, WDR26, WDR37, WDR45, WDR45B, WDR54, WDR6, WDR73, WDR82, WDR83OS, WDTC1, WFDC6, WFS1, WIPF2, WIPI2, WNT3A, WRAP53, WSB1, WWC3, WWOX, XBP1, XDH, XKR8, XPC, XPO1, XPO6, XRCC5, XRCC6, YARS1, YBX1, YBX3, YIF1A, YME1L1, YPEL3, YPEL5, YTHDF1, YWHAB, YWHAE, YWHAH, YWHAQ, YWHAZ, YY1, ZBED3, ZBTB16, ZBTB20, ZC3H11A, ZC3H3, ZCCHC17, ZDHHC16, ZDHHC5, ZDHHC6, ZDHHC7, ZFAND3, ZFAND5, ZFAND6, ZFC3H1, ZFP36, ZFP36L2, ZMIZ1, ZMPSTE24, ZMYM3, ZMYND11, ZMYND8, ZNF160, ZNF207, ZNF266, ZNF331, ZNF337, ZNF341, ZNF384, ZNF410, ZNF414, ZNF419, ZNF467, ZNF611, ZNF629, ZNF638, ZNF672, ZNF692, ZNF706, ZNF747, ZNHIT3, ZRANB2, ZRSR2, ZSCAN18, ZW10, ZYX
Column: 1471-2164-9-172-S4.xls-MA2403HK-Symbol
Caption: As only 70% of HK**4**  Additional file 4Detailed descriptions of 6,909 EST-defined and 2,403 microarray-defined HK genes. Additional file 4 provides detailed descriptions of 6,909 EST-defined and 2,403 microarray-defined HK genes categorized in this study  Click here for file

Paper: PMC2396180
